Paper: PMC12651542
Gene lists read by software from the paper's tables and supplementary files (Rummagene). Names were converted to human gene symbols, whatever the organism studied; row order is not kept.

Column: cancers-17-03666.nxml-Table_3-Gene_Name
Genes (9): AP3B1, ITK, TOX, ZBTB7B, PRDM1, AP3D1, ATF2, TGFBR2, ZNF683
